Source: Rummagene, which extracts columns of genes from supplementary tables. Genes are given as human symbols even where the study used another organism, and not in the table's order.

Genes (1357): MUC12, SNRNP48, KCNA1, C10orf120, KCNS1, SERPINB6, MAP3K3, GABRP, PKDCC, CMBL, CASP10, FYB1, ERLIN2, RIN2, PGLS, KLF3, PLCXD2, LRRC20, CRIPT, NEIL3, IRF9, OR7A5, SLC15A5, MDH1, IER2, KIAA0040, NUDT11, SLC20A2, MAD2L2, STAC2, PON3, EVI5, MARCHF8, ABCC8, GSG1, PPP1R21, IER5L, WLS, MAST4, OTOA, IL17B, OR2A2, NRROS, SEC13, OSBP, BMP10, CFAP47, TLCD2, KRTAP19-7, ESAM, DYNLT4, HOXC9, SNX7, PTPN18, C12orf75, PTPRG, CEACAM19, TBX6, DMKN, C1QTNF6, SPATA46, NDUFB5, EXOSC2, NSMCE4A, LDLRAD1, KCNE1, HOXC8, GDPD5, TMEM59, PLA2G1B, ASB17, TRARG1, MLNR, GPR180, KCNK1, GALT, PYDC1, SSTR1, CC2D2B, CCDC149, RAB8A, PLEKHA8, FOS, CCR2, AQP6, TMEM31, SHOX, F2R, CYBC1, ALX4, ZNF613, PPP1R7, CCR7, SPOP, USP42, ANKRD13C, PPY, TTL, SLC45A4, ATP5F1E, FLNA, POLR3C, AP2M1, GDPGP1, NDUFB1, ZNF488, PKP4, ZP3, PRKCD, ACBD6, LACTB2, PIK3R5, RPL17, GLYCTK, PRR29, PITPNC1, GUCA1A, FCRL6, VWDE, PDZD7, LILRA4, FTH1, SIRPB1, ATP7A, SPIN4, MGAM, TDRD10, EPHA8, IKBIP, CLPS, VSIG10, ASB18, ECE2, RPL10, HOXC4, KMT5B, SPARCL1, NMNAT1, NTN3, SMCR8, RBM41, KIR2DS4, DEFB104B, CD28, GPR45, RPS15A, KRTAP6-3, PRR3, AGMAT, HORMAD1, SF3B2, DNAJC11, SPATA31G1, RBBP8NL, CTBP2, CNKSR3, FES, CCDC61, RAB4A, ZNF619, FOXH1, RANBP3, SNX22, ARSB, CRYZL1, CEACAM20, ETV6, TMEM151B, NRAS, MRPL11, TCERG1L, BEND6, TP53I11, CDKL2, PPT1, S100A5, GJB1, SORCS3, BTK, CSMD2, MSL3, SDHD, HBA2, CXXC4, SYCE1L, SNX30, RPS10, CCDC70, GALK2, VTI1A, CKMT1A, FAM187B, SARM1, H2BC26, DSG4, ZNF582, LYRM4, CD38, IL2RB, ARMC8, TTLL12, ZCRB1, ESRRB, ZNF501, EEF1AKMT3, APOL6, NPFFR1, OR3A2, RIOX2, OR6T1, CSF2RA, PLCXD1, PKIB, LDHB, TRDMT1, CYP3A43, CLCNKB, HBB, NR4A2, GLOD5, ADRA1D, DMAC2L, TMEM18, ROBO2, TTC31, TRAPPC3L, HMHB1, KLK10, ERCC6L2, SP110, FZD1, LANCL1, TERT, THAP8, TLK1, HOXD3, CFAP46, LRIG3, FGF4, GALNT9, CNRIP1, GCNT4, ZNF575, CACNA1B, WDFY4, ACACA, DEFA4, CDH11, FSCN2, TRIM5, ITGB3, PAQR3, FRRS1, DUX4, CTTN, DENND11, EPPK1, DENND2A, DYNC2H1, SLAIN1, FANCF, ZNF652, PPP1R1C, SLC6A5, CSMD1, FBLN1, HSF1, TCF7L2, PRTFDC1, ZP2, KLRF1, CEBPA, MUC7, SOCS2, EIF2D, CTSG, NXT2, ZKSCAN7, IL36B, RPS29, CHST10, NPC1L1, MARVELD3, ZNF333, OR1N2, KCND3, PAICS, CARD14, MITF, NTRK1, TH, ATP2B3, RIMOC1, SCG3, ELANE, GNPDA1, OXR1, SCIMP, CCNC, MOGAT2, CDC26, IL9, PRPS2, FOXP3, MIER1, GGCT, MUC16, CFAP74, MYCBPAP, ADGRG5, RIDA, RRN3, ECSIT, ERCC8, MROH1, LIME1, MYO19, HMSD, SYNGR3, MTNR1A, YIPF6, BLMH, GPR75, KLHL11, LRRC30, RMND1, TRIM7, PPP1R18, TLE1, CASZ1, H6PD, ZNF81, VHLL, NHLH2, ODF4, JMJD8, MESD, P2RY14, FBRS, ZSCAN30, GPR50, LTBP4, SUB1, SYNGAP1, STARD5, FBLL1, CPNE6, ACP4, NDUFB8, DIDO1, RLBP1, AHRR, TFDP1, CHSY3, RAMP3, LY9, ABHD18, GSTA3, PACRG, DNAH12, OR10G8, KRTAP19-1, SEC16B, DEDD, HAUS7, CXCL11, LGALS9, CELSR3, BBIP1, AKT1S1, FAM91A1, UNC5A, KRTAP6-2, FREY1, EDEM1, OTX1, GRIK3, PLPPR1, DPY19L3, KBTBD13, TRMT2B, COL11A2, PZP, NEU3, AGFG2, FAM124A, TRAM2, TBX5, VEPH1, MS4A12, LMO1, ADISSP, L3MBTL4, AQP10, BZW2, KLHL15, HOXC6, SIRT5, FFAR2, EPB41L3, SOWAHC, DHDH, SEMA4G, SUGT1, ELOVL2, NPAS3, GLI3, DLGAP2, GRXCR2, IFNL1, ESR2, GPT, TXNL4A, LSM12, CEP170, LBX2, CARD6, WIZ, ZNF785, PROKR2, CFAP61, SNAPC5, RNF168, GHRH, SH2D3C, DGKB, SMIM8, ANP32B, USP53, ZNF346, CD300A, TYRP1, DIRAS2, CRLF2, APOL4, TGDS, SESTD1, RTP1, SYNE3, HBE1, RHEB, FGD2, DFFA, RNF125, ETV1, LTBR, CLDN8, KCTD3, ZFYVE9, LUZP4, RAB9A, CIMAP2, KLHL14, ITGB4, TYW3, PTAFR, SAT1, ZCCHC7, GRAMD1A, GNL1, CRYBB1, CMTM7, ESRP2, SAXO1, CTSK, GNG7, GFAP, ASB13, GNRH2, PRKAA2, EIF2AK4, FEZF2, CYP4F8, NXF2, XKR9, GUF1, EML2, FPGT-TNNI3K, HDDC3, INMT, NOL6, HDAC5, SNX33, AP1M1, SPACA1, RNF8, KRTAP9-7, SIRPG, AHSP, C20orf141, CLEC2D, AIF1, C1S, FOLR2, SENP6, POFUT2, TRAPPC14, KBTBD12, OR5F1, CACYBP, ZC3H12D, POLR2H, C5, NRG4, STAM2, DPRX, MLXIP, EPHA7, NEDD1, RBM14, CHCHD2, IGFALS, TRHDE, CCDC170, INTS6L, UGT3A1, ACAD10, SLC2A13, PCDHGC4, BORCS8, ZNF620, RTP5, IDO1, MRPL27, SDCCAG8, SULT1C3, TTLL9, DUSP22, FARP1, SAR1A, UQCC3, NCK1, SHISAL2A, TTC28, RPL23A, RPL5, GPC5, REN, LRP11, JRKL, EIF2AK2, SPATA12, GSTM2, HTR4, ETFB, CD200R1, SPATS2, HP, SLITRK5, VPS37A, FAT4, PRR21, LYNX1, CD22, TRIM67, OR51F1, ARRDC3, RBM3, ACAT1, CATSPERD, ACER2, NUP50, OR1J4, CACNB3, RNASE7, KRTAP4-5, PAPPA2, CARMIL2, SELENON, EHBP1, CFAP107, PDGFRL, KRTAP10-12, CIITA, HLA-DPB1, GRIN2B, ORC4, DROSHA, RPSA, DDX47, TMEM91, DGUOK, TCEAL5, SWSAP1, CCDC178, ELK1, CT55, OR9A2, F12, UBL4B, IFNL3, CBX4, IRAG2, ZDHHC20, ACTRT3, RPS3, L3MBTL2, ARHGEF25, ZNF423, BOLA3, ZFAND4, CHMP1B, SNRPD3, METAP2, METTL21A, ADAM28, MRPL23, UQCC2, SMIM11, VN1R5, CCDC167, PANK1, KDF1, ABHD3, SOX13, IL11RA, CCDC125, CISH, TPRX1, TRAPPC9, GLYATL2, HTR1F, FAM221B, DDX60, RPL3L, C4BPB, SLPI, SUMO1, IFI16, MBLAC1, GDF2, HILPDA, MAGI1, TBC1D3, SSX2, AKNAD1, LTN1, NMT2, APOOL, PLA2G5, OR10G2, FBXO36, GPR173, C16orf86, SEMA3D, ZNF646, NAALADL2, POU2AF2, MOB4, TXNDC8, TSPAN14, C8G, TMEM200C, NDUFB6, NPY, HYDIN, SUCLG1, PCSK2, GRIN1, WTAP, MYO1F, CAPN14, MON2, PLA2G2A, TCF20, ANAPC1, USP45, QNG1, TPK1, CAMTA1, KRT32, SLC30A5, C20orf144, PNMA8B, RASGRP2, GDI2, FABP12, SERPINB10, E2F6, H2BC14, AP4S1, ZNF532, RAP1GAP, RXFP3, LAMA3, FLYWCH1, TTYH2, PCED1A, MRPS15, EML5, IL16, CTNND2, RPS18, CARNMT1, ATP5F1D, GABRR3, THOC5, CCDC88B, ALOX15B, KIR3DL1, LRRC3C, OR6B3, IFT80, ELL, KCNK10, ARR3, MARK2, CKLF, MOV10, HDAC3, PCLO, DZIP1, HMGCL, C2CD5, OR7G2, STPG3, DLGAP3, ALG6, NFX1, NFYB, HYAL1, H3-3B, IFT27, MAP10, ERICH1, TREML1, IGHMBP2, GCDH, SETBP1, MNT, RPL21, DSCAM, CRYBG2, HEPN1, GHRHR, WWP2, PAX2, ADAMTS7, TULP2, CWC15, ENTHD1, SLC28A1, PTCH1, KYAT3, IFITM5, LRRIQ3, PSMG3, PPP3R1, LRTOMT, MAGEE2, UMODL1, VSTM1, ST6GAL2, FER1L5, NMBR, ALG5, MINDY4, HHLA2, GCK, MIA2, NPL, HRH4, LAIR1, CTNNAL1, PLCZ1, NR3C1, OXSM, CLPSL1, EEF1B2, POU2F2, IL27RA, ZFAND1, CPS1, PSMB9, SNX8, ELP6, TOGARAM2, COX7A2L, STAMBPL1, MBTPS1, ZBTB3, CPSF4L, GCHFR, RAD21L1, POLR1C, FPGT, TGIF1, LCN12, ROBO1, RAX2, USP17L2, CCDC28B, DRC8, ACSM3, KRTAP1-5, CXCL8, CCDC74B, NEK4, H1-7, LDHD, TMEM102, RDH14, LRRK2, APRT, ABHD17A, RANGRF, KRT36, C3orf70, HSCB, CIMAP1A, POGLUT2, FAHD2A, WFDC8, DEFB121, CITED2, EIF4E2, FGF22, CASP8, ECI1, SEC14L3, GNE, KGD4, KRTAP9-1, PALD1, TM4SF5, RARS1, TNRC6C, PHC1, DUSP16, C1orf53, RAX, TLCD5, KIR2DL5A, TPP1, MUC2, LRRC34, TREH, ODF2L, PNPLA4, C17orf58, PTAR1, SDS, MT-ND6, OR51B6, MYO16, TAF9, ZDHHC23, ACSBG2, AMMECR1, MRPL55, BCAP29, NRN1, C1QB, SNX2, COPS7B, SPPL2B, MAPK14, DRD5, NDUFB7, SERPING1, SIRPB2, TTC39A, ZNF174, MTMR4, POLR1A, A2M, BPIFA1, NUP54, BBS7, HAND2, TRIM39-RPP21, PLA2G4F, PLXDC1, TJP2, POT1, SLC29A2, NAGPA, TMEM95, NRG2, RXRB, IL38, TMEM254, BCAT1, DENND10, NR1I3, IGF2BP2, IL4I1, ZNF343, NLGN4Y, ARHGEF10, TMIGD1, KHK, PIK3C2B, HEPACAM2, PDIK1L, TMEM14C, ABHD1, WFDC2, INS, NPM1, SEPHS1, EAF2, LRRC3, TMEM87A, PPP1R12B, ATM, GPRC5D, OR5H6, TNS2, FUT7, SFTPA1, GIPR, C19orf53, RGS7BP, CLXN, POU6F1, MRPL42, PPP2R5C, IL36A, RTN4RL1, BPNT1, OR4F15, RPS13, TP73, LMF2, TSHZ2, ENPP2, SLC25A19, DENND1C, TNR, STK35, GPCPD1, GP9, TRPV5, FNTB, RSBN1L, HOXC5, DPP4, IGFLR1, OCLN, GCM1, CDK2, CLMP, VRK2, OTOS, STX8, RFESD, CADPS, GMPS, PARK7, PSMB8, BRSK1, STARD6, PLSCR1, DMRTB1, CDCP2, SLIT3, NHLRC2, CALCOCO2, HSD3B2, CBLL2, ZNF496, ASCL1, WIPF3, HMOX2, PLPP2, GRIK1, TRMT10A, CISD1, C4orf50, FANCC, BHLHE22, SLC4A9, GPR15, PSD, FOXP4, RCOR1, ARHGEF35, BCL2L15, ARNT2, POLR1F, WDR89, KLHL22, PRB3, PLEKHG7, GAREM2, SIMC1, PFN2, MUC8, ABCC2, LRFN2, ERICH6, TNIP2, CCDC163, GGN, ADH1A, HEATR9, COL20A1, ZNF17, SNX27, GLUD1, PRX, FBH1, RTL5, RPS28, SIRPD, SLC43A1, SHFL, TBC1D32, NREP, PLEK2, TET1, NHSL1, SH3BP1, PTPN20, NCF1, GNAO1, CDHR1, ACP5, CES5A, IQCE, C11orf52, FRMD3, ACOT12, TUBG1, OR11H12, MAP7D2, MYO1A, FAAP100, KLRK1, STARD9, PPP6R2, NMD3, LIPN, NCCRP1, RAD1, CXCL16, NEK8, RPS19, HES3, KIAA1210, PTPN3, NIPAL4, CNN2, PRAMEF5, RSRC1, TTC21B, DHRS3, EIF4B, NCKIPSD, PREP, NECAP1, CFAP97, GRIP2, SRSF9, ZNF45, ATF2, TWF1, ZFTA, UPF2, FARP2, CTLA4, BMP15, ADAM7, WNT2, ITCH, HYAL4, LRATD1, IL33, HBG1, CEP85L, SLC37A3, HNRNPA2B1, GRM5, C4B, MRPS18C, COL12A1, ATXN7L3B, KLKB1, TIRAP, PPP1R2, GPHN, DTX3L, RHOXF2, FAM149B1, GUCA1B, PCIF1, KRT85, RHBG, FRG2B, H2BC12, C19orf73, RNF2, DPH6, CXCR1, PSIP1, CDH12, PPAT, NEFM, GSTA4, TXNDC2, PCBD1, SPTSSB, SLC35B4, ARHGAP33, PAPOLG, PPP1R9B, SHMT1, CXCR5, ANKRD33B, STARD3NL, MBIP, PPDPFL, AZI2, RGS19, NAA38, CASP12, BTN1A1, MADCAM1, GTPBP1, OCSTAMP, PTPN5, MRPL54, ICOS, GRIN2A, IQSEC3, QRICH1, CRYBA4, IL36R, RNASET2, DHRS4, FAAP20, ATXN7L1, SLC23A3, LIN9, PHLDA1, BACH1, CSTL1, UTP6, KCNQ2, DOT1L, USP27X, MC3R, TBC1D21, TREX1, CSAG1, ICAM2, CP, FGB, RPL27, CCR9, OR2A14, MORC1, C18orf63, ABCG1, SH2D1A, KLC4, RIPK4, HK2, ATP2B2, PRELID2, SYN2, MLLT1, GLB1L, MTMR1, PAPOLB, ZNF513, SLC4A8, PIP4K2A, SNAI1, COL4A6, MAGED4B, VEZT, KHDRBS3, ANKRD35, RPS9, ALDH9A1, RAB3C, ZDHHC8, CTAGE4, PRKD1, SREK1IP1, TMEM164, FGL1, OR2A42, ZNF233, BACE1, FOXD3, FFAR1, OR2B2, HTN1, ADARB2, LIN28A, TMEM235, MEIS1, EIF3E, SAXO6, CNTLN, SOFU1, POLR2F, PXDN, UGT8, UNC5D, MZT2B, CFAP300, OSBPL5, HNF1A, HSF4, CCDC102A, GTF3C5, TMEM40, RPS7, MYBPC3, CHD1L, RPL15, SGCZ, KCNH8, CNOT7, SHISA5, KRTAP4-1, PIAS2, SETD1B, RAI1, ADCK1, KLK9, ZNF641, OR3A3, CYP2A7, CARMIL3, HECW2, RAB13, FN3K, VWA2, ESR1, ADGRL1, PLIN2, TBC1D17, PPFIBP1, TTYH1, NFE2, IRAK4, ANKRD60, GOT1L1, TBCB, ETAA1, COLEC10, SLC6A15, NDUFB10, H2BC15, SLC7A2, GTF2H5, ALDH16A1, TRIM31, GPHB5, FASN, YIF1A, DNMT3A, SYP, TOR1AIP1, GPRC6A, ABL1, REX1BD, MUC1, ZNF665, CRACR2A, CSNK1G3, ARL13B, LIPM, CEP85, WHR1, SLC9A5, ARFRP1, IHH, NKAIN3, UQCRH, BAD, PPP1R12C, CELF3, RIT2, CFAP58, KRTAP1-3, CES4A, RASSF9, TAF13, ANKRD13B, SLC12A9, FXYD3, NCR2, GKN1, CHMP4C, HS3ST3B1, HS3ST3A1, USP21, WNT4, MAGI2, DPP6, PLEKHA5, SIKE1, ZFP69, WDR25, APC2, IDH1, AMOT, DHRS4L2, GATC, TMEM237, ABCG4, CCNP, CCNL1, MTMR2, BNC2, STK4, DNPH1, TAAR2, ARFIP1, PHF21B, KLHL7, THAP12, APOBEC3G, CACNA1G, SPAG11B, NHEJ1, MSANTD1, SCEL, CCDC6, MC2R, PHF12, CBR3, NDE1, CPXM1, CCDC83, LHFPL5, FIGNL1, RPL31, PTBP3, WFDC9, CALR3, MMP21, LRRC27, DPYD, C1RL, CCDC59, IL22RA2, KLK8, PLXNA4, PXMP2, SLC6A2, ST6GALNAC5, MMRN2, MAGEB5, SERPINA6, PNLIPRP1, H2BC3, PRAME, API5, KCNS2, NYAP1
Column: mmc2.xlsx-Up_specDMD_CD56neg_vs_CD56pos-GeneName

Genes (1108): TAL1, CDH9, CXorf65, ABCB6, HECW2, ZNF135, PHKG1, SDS, MTMR4, EIF3M, SLC22A16, TCEANC, TTLL12, LEO1, TCIRG1, FOXRED2, UBL4B, SLC35A5, SPATA20, RNASET2, LMO4, SALL1, PRTFDC1, SRP19, IBA57, HAUS3, DDX3X, PTMA, CTRC, RARB, SPRR2A, NXT2, OR4Q3, SOCS2, ZNF671, E2F6, H4C13, ROBO1, TENM2, LRCH2, LTN1, ZNF80, GABRB2, OR5H6, DEFB119, CT55, PAPPA, ZNF45, MGAT1, CP, BRAT1, NTRK3, RPL32, LHCGR, ARHGEF28, MSL3, LRRC34, SYCE1L, CLRN1, CDC73, CYP39A1, HNRNPDL, RAP1GDS1, USP6, H3-3B, ZDHHC20, ZNF354B, IL31, SIVA1, IMPG1, TRPV6, MIPOL1, UVSSA, PGLS, GLIPR1L2, TNFRSF1B, ARHGAP32, TP73, KSR2, CLDN24, PPP6R2, SNX27, PIGH, TRIP6, PKD2, ZNF442, MYOZ3, CWC22, SNAPC1, SV2A, ZNF34, FUS, PHC1, MAP7D2, VHLL, CSAG1, AQP6, ABCB4, MBIP, TWF1, GPCPD1, BAIAP2L2, PON3, OR5L2, SNAPC3, SFXN1, ZC3H12C, GGT6, HYAL4, CNN3, SNRNP48, SP4, ZNF582, SMAD9, C2CD5, ATM, USHBP1, XPO4, HP, TMEM79, CHD5, WWP2, SH3TC1, RABEP2, ZNF541, GLUD1, KCNQ2, GPR61, CUL9, EXOSC9, PDE6A, TFF1, OR6B2, IL4, RPL36A, HEPN1, ZNF532, ID2, TTC39A, RNF144A, ACBD6, SIAH1, PRDM1, HMGN1, TUG1, SPOCK2, PLD2, SPANXN3, NEIL3, DEDD, SYN3, NHLRC2, SESTD1, MUC12, RPL27, AP3B2, MYB, SELENON, ZNF345, ZKSCAN7, H1-7, STXBP5, GPBAR1, MATCAP1, MMP21, TMSB4Y, DYNC2H1, KDM2B, TCERG1L, GTF2IRD2, KNCN, H2AZ2, C1QTNF8, ETAA1, UBE3D, GLIS1, FHDC1, KCNH1, NWD2, PEBP1, UNC93B1, CTAGE4, ZFR, IRAK4, IKBKG, ISL2, OR5AS1, TTC39B, KLHL34, SORCS3, HNRNPA2B1, OPLAH, ZNF665, CAT, ZNF248, SS18L1, UNC5CL, KRT73, RBM17, CYP3A43, ALDH7A1, PF4, PTAFR, ST6GALNAC5, CREBBP, EXOC7, SULT6B1, ROBO2, INTS6L, WIPF3, NELFB, CAMK4, HNF1A, APLN, CRIP3, PKNOX1, SLC38A2, APC2, KRTAP20-4, LRP11, CCDC59, CAMK2A, HELLS, ZFAND4, MTRR, CD109, WRAP73, C1QTNF9B, GPD2, TECTA, PMM1, SPPL3, SEC13, TRIM66, RAB2B, SBNO2, LTBP3, ZSCAN10, ZNF333, TXNDC2, AP1AR, BEND6, EFHB, FIBCD1, GPR173, CEP170, PDE4A, MGST1, FAHD2A, STAG2, CDHR1, IL36R, NCKAP5, PPCS, CORO1C, FCRLB, NFIL3, VPS52, ST3GAL1, UHRF2, BBS7, LEFTY1, CNKSR1, CCDC7, TMEM164, GDI2, MPZL2, PDE4B, DNAI7, LRRC30, MYO15B, RNF175, ZNF697, SLC13A2, MLKL, WIZ, LSM3, CCDC74B, PAPOLG, NME2, FBXW10, MPL, MRPL53, ZMYND10, TIRAP, ARSD, PSKH2, PYCR2, SLC13A3, H6PD, CALML4, RNF151, CALY, LSM7, KRT3, FBLN1, ZNF684, RIMS4, SPHK2, E4F1, OR1J4, FARP2, NLRP2, ZNF496, F3, FIP1L1, CD300A, TMEM184B, PPP2R1B, OR2T1, VWA3A, BLOC1S2, CLDN9, RABGAP1L, MTIF3, LCE2A, EPHA4, ZDHHC14, MRPS16, HAUS7, PRSS27, MAPK15, GLYCTK, AQP10, VSIG10L, RHBDD3, KLF4, SLC35B4, CDH7, TTL, SMARCA2, BTK, PIK3R5, CPT1A, ENAH, FTHL17, ZNF816-ZNF321P, RSAD1, ARHGAP33, OAF, NOXO1, SLPI, IGF2BP2, ZBTB6, SYF2, OR7D4, PIWIL2, GNG10, NRXN1, XPA, ZRSR2, TTC31, NALCN, KIT, FERD3L, LGALS9C, ZNF658, CYP2A7, ZDHHC23, CDRT15L2, SPPL2B, EDA, IFT25, DDX60, TRPV5, NR1I3, EML4, PDE8A, CREB3L4, CCDC150, MED23, ZNF660, ANKRD13B, CLEC2D, HAAO, TBX6, DPT, MAGEB17, STARD9, RSRC2, TMEM18, KIF18B, ZNF320, PTGR2, FBXO4, SFXN3, GJA9, ODAD3, GDPD3, DIS3L2, POLR1H, TFDP1, DLX6, SPRY2, STAC, CABP4, PPM1E, EDEM1, DSPP, PRR14, VILL, LENEP, CCN4, PDS5B, KRTAP4-5, DMKN, VPS37A, CDKN2C, SEPHS1, VAMP4, OSGEP, PCNP, PPP1R14D, PHYKPL, COQ8A, PNMA8B, CSF2RA, GON4L, DUSP16, DCLRE1C, ERAS, TMEM102, TCP11, KNL1, CBX3, SACM1L, KRTAP5-2, MED13L, SCUBE1, CALCOCO2, SLC10A7, TCHH, SSX7, RBBP5, KDM6A, TREML2, ERI2, MAGEB5, CCDC126, S100A12, RIN2, SASS6, PRKD1, C1QTNF6, GLI3, HMGN2, DARS1, CNTLN, SARM1, CSNK1G2, SETDB2, FBXO24, DYNLT2B, FOXP3, CACYBP, RNF186, FANCC, VSTM2A, PTGER3, TTC34, MTBP, TGDS, EXTL2, HNRNPLL, ZMYM6, NTMT2, BMP10, DCDC1, RBM3, BUD13, BAZ2A, CIB3, SIGIRR, RPL5, CAB39L, ZNF454, PARP16, ALDH16A1, GUK1, FIGNL1, ATXN2L, MAVS, SPAG11B, ZNF100, ZBED3, ZNF300, DYNLT4, ALG14, PEX11B, LILRB3, ACAP3, CNRIP1, BCL11A, CC2D2B, BMP2K, RALGAPA2, MORC1, RBM41, SGF29, TMEM154, RHBG, SNX16, DOK2, MTPAP, NCF1, GKN1, EXOSC2, NDST2, ANKRD35, ING3, OPHN1, JAK2, KLHL14, ZNF17, RXFP4, COL20A1, EFCAB11, SERPING1, ANKRD33B, FNTB, CS, ZFP30, MTMR1, GUF1, ZNG1E, PTPN3, LCE1B, SEPSECS, DQX1, PSD4, SPIN3, ZNF33A, SETDB1, CCDC183, ZNF473, SLC25A45, ASCL1, CD164, POU6F1, PPAT, KDM5C, MAPK10, ADAM33, SFI1, ZNF548, IFT56, TANK, WNT5A, H2AJ, ARHGEF35, GBP5, ZNF749, RAD52, OR10A4, CAPN5, CABLES1, DHRS4, SEC16B, OR14A16, KLHL6, HOXC9, HDHD5, SEMA3G, RWDD1, PLEKHA5, BLZF1, LGALS9, SHANK3, MBLAC1, PKD1L2, TTBK1, GLT1D1, SENP6, MTMR11, HNRNPA3, TBC1D25, MAP3K3, RBBP7, CCL28, PLAA, HFE, TTC21B, GULP1, ZFAND1, CDC26, CLK1, PCDHB12, MAMLD1, CTDSP1, DCT, ARPC5, COL12A1, DPH6, EFNA2, TCEAL7, OR2T4, PDIK1L, SYTL5, DNAH1, LPIN3, HOXB3, CSAG2, RAD51AP1, GDF9, SLX1A, ZMIZ1, MAPK7, DPM2, CHEK2, NOL6, ZNF785, FLI1, CPS1, OR1N2, ZNF461, GSG1, LRCH1, DUSP18, PTX4, OTOG, PLIN2, PHF14, TBX18, ECT2L, TMSB4X, TIGD1, CALM3, PRM3, UBE2QL1, KRTAP9-7, TTC23, ZNF140, OR9Q1, EBF1, CCNP, SULT1C4, UMODL1, TAF1B, WHRN, NAIP, ATP8B2, KIR3DL1, ATP11B, RBFA, NDUFB5, SLC26A11, ZNF337, ATP2B1, MATN1, POLE4, PARP6, GORAB, CES4A, CTCF, ITGAE, ZNF513, C5, TAF4, SLC22A15, LRFN2, COL11A1, IFIT5, SMC3, NMRK2, SYTL3, CNKSR3, SERP2, JPH4, SULT2A1, TMEM132B, DDX59, CYP2F1, CCDC163, EID2B, CEP120, BMP7, SPRR2D, MRPL48, NINJ1, PTCD3, ATXN1L, ABHD11, ITGB7, PLA2G4F, IL4I1, TAS2R40, PTPN22, SLC8A1, GUCY1B1, RCAN3, HDAC1, UQCRH, BDNF, ZCCHC14, JOSD1, GPATCH1, CA5B, HLA-DOA, GSR, KRTAP5-5, CDH23, ZNF347, SLC23A3, TYRP1, CRABP2, TRPC3, SYT6, CTSG, UGT8, VSIG10, CEP57L1, DHRS4L2, KCNA6, ENTPD5, TSSK1B, GBF1, GABRE, ARL6IP6, SCML4, BRD9, ABCC3, HSF4, BRWD1, RPLP2, CMBL, LIN37, OR51I2, ERBB3, ACP1, SEC14L3, SHPRH, SLC37A1, ZMAT1, PPP3R1, TIGD6, GLYATL2, KCNMB3, HOXC5, MID1, NPL, IL20RA, CSMD2, OTOA, MAP3K4, OR2T12, PXDNL, B3GNT3, LRRC37A3, GPHN, SLC16A7, ACSBG2, OR6T1, KLHL42, SNAI2, KIF7, DYNLT1, AKR1B15, IL36B, HDAC3, BCLAF1, GPR84, NEK4, SCG3, ZNF829, CLMP, MACROD2, TMEM95, CHIT1, NRG4, WDR97, ZDHHC8, NDOR1, TBC1D21, KRTAP10-7, CMPK2, HNRNPA1L2, ARHGAP19, OR2A25, CHST10, PPP4R1, SLC12A9, ABCC6, FMN2, OR1J1, RNF4, SLITRK2, CCL4, SUPT3H, LAMA3, RPS23, RELL1, EML3, AMH, SMG7, TBX15, VMO1, F2R, GPX5, RALBP1, CBX1, TGIF1, ARL10, PDZD7, SKOR1, ABHD3, COL24A1, ALG3, SPON2, CCDC149, RCE1, HTR1F, ZMAT4, CLCN6, KYAT3, EBF3, DNAJC11, IL16, WDFY1, SNW1, ADCY3, RBMY1B, OCM2, SLC7A8, SLC25A40, CYYR1, HP1BP3, USP17L2, LGALS2, MRM2, SPOP, WWOX, RPL31, DNM1L, FIGN, PHF12, ATR, ZIC5, C1QTNF2, HERC6, LDHB, MRPS21, PKDCC, RIMBP2, MAST4, TLK1, APPL1, KCNK4, KCNIP1, KLHL22, DNAAF19, CIDEB, VWA5B1, TBP, DEPDC5, DNAJC16, AKR1B10, TTLL9, CCL1, IL11RA, QRICH2, POU6F2, KIR2DS4, U2AF1L4, GMDS, COL11A2, GTF2IRD2B, RUNX3, SLC6A12, ANKHD1-EIF4EBP3, ZNF677, NLRP4, TH, PRKDC, AP2M1, TFEB, KCTD3, SH2D1A, MAP3K2, ZNF33B, OR52K2, CTTN, LCK, MUC2, CCNI, ZNF814, STRC, TMEM87A, PLCL2, ARFIP1, ATF2, SLC5A6, PTPRG, NRROS, ADORA3, TAF7L, RABL3, OR4F15, MLLT1, ZNF652, RALGDS, HOXC4, PRAME, PRSS33, CHD1L, DBX1, CHRNE, KIF2B, ISLR, PAPLN, GREM2, HNRNPK, MT2A, BHLHA9, GJA4, SUMO1, AP4S1, SDCBP2, PPM1D, IKBKB, MIB2, LIX1L, MASP2, CKMT1A, GAD2, PPP1R2, ZFP69, NR1D2, ADAM7, ZNF200, AMOT, MOB4, OR1F1, TNS2, FOXI1, LDB2, CIMAP1A, PRX, LAMTOR3, PFN2, ATP12A, GGCT, HECTD2, FGD2, MEIS1, SPDYE3, PRR3, RPP14, H4C5, SPTBN4, ATF7, PTGDR, API5, STS, CCNT2, TRARG1, ADRA2B, ITGA1, GOLGA6A, TP53TG3, WNK4, PROM2, DPY19L3, FCHSD2, NUDT2, UNKL, FAT4, EIF1AX, SF3B1, PRODH, BCL2L15, PRRG4, TFAM, ZFP91, BEST1, FBRS, SERPINI2, GPR82, ATP1B1, FGF7, AHSP, TRMT10A, SHBG, HOXC6, NEK8, MIOS, KIF5C, TEX38, PSIP1, OR6C68, IFITM5, FTH1, CASP8, YJEFN3, STK35, CREBZF, RRM2B, KLHL15, UBC, PROC, AP4B1, XYLB, SMC1A, KATNA1, NIPAL2, ZSCAN26, CXCR1, ZNF549, CREG2, OR2B6, FXYD3, MAS1L, PDHA1, CACNA1I, ITGBL1, SYNGAP1, TAS2R5, CD28, SHROOM1, QRICH1, PTPN18, COX7A2L, TCF20, RAD51B, TSHZ1, IGFN1, KLHL13, ANKLE1, OSBPL5, CNPY2, NAGPA, HEBP2, USP21, THRSP, AP1S3, PTBP3, GEMIN8, LZTS2, ZDHHC13, MMS22L, NUP54, IFI44, ZNF662, ADPGK, ADAMTS17, AFDN, KRTCAP3, HACE1, DENND2A, RPL28, PCDHGA3, CD6, GM2A, NTAN1, POLR1A, TXNRD3, GPR75, PHF21B, RXRA, BTBD8, RPL39, WDR87, PROKR2, RBM4B, CD164L2, UXT, ALKBH1, GADL1, DNASE1, SAMM50, PRELID2, NOBOX, IL4R, H1-8, SPDYE2, NUP107, KCNRG, KATNAL2, ELOVL5, TRMT2B, CCNC, LMF2, IMPA2, IL31RA, ZNF501, CWC15, FGF2, ZNF215, SERPINB6, TYW3, ZNF510, ADAT1, ETV2, MN1, ZNF385C, VTCN1, SETD6, DDX11, ZC3H12D, KLF14, TUBD1, CFAP58, SNX3, SH3BP1, PARK7, PTAR1, MAU2, SPRY4, TNRC6C
Column: mmc2.xlsx-Down_DMD-CD56pos_vs_HC-CD56pos-GeneName

Paper: PMC11625291 (part 3 of 5)
